Paper: PMC6983945
Gene lists read by software from the paper's tables and supplementary files (Rummagene). Names were converted to human gene symbols, whatever the organism studied; row order is not kept.

Column: main.nxml--Protein_name
Caption: 2-fold changes in FAI abundance between interphase and mitosis (Figures 2A (blue) and 2C; **Tables 1**  List of Proteins Displaying at Least 2-Fold Changes in F-Actin Interactome Abundance between Interphase and MetaphaseMS1G2Enriched in interphaseTPM4TPM2MYH9TBB3CALD1TBA4ATBB6PPR18MYH10SPTB2VASPANLNRLA0MYH14ENAHSVILEF1GNUCLIF4A1SERADNJA1XPO2DOCK7SYEPMY18APRKDCEnriched in metaphasePLECCOF1GTF2IVIMEARPC2SRC8ARPC5WDR1ARC1BHORNRL13DDX5TRI27EPIPLEF2RSSACS021TPX2C4BPAHNRPUAFAP1MICA3
Genes (28): AFAP1, ANLN, ARPC2, ARPC5, C4BPA, CALD1, CSE1L, DDX5, DOCK7, EEF1G, EEF2, ENAH, EPPK1, GTF2I, HNRNPU, MYH10, MYH14, MYH9, PHGDH, PLEC, PRKDC, SPTBN1, SVIL, TPM2, TPM4, TPX2, VASP, WDR1

Column: mmc10.xlsx-G2-M_analysis-Identified_Proteins; mmc10.xlsx-G2-M_analysis-Unnamed_18
Caption: MS2, which identified 37,221 and 30,502 spectra, respectively (corresponding to 396 and 317 proteins) (**Table S1**)  Table S1. Mass Spectrometry Data on the F-actin Interactome (Raw Data and Overlay between Experiments), Related to Figures 1 and 2
Genes (86): ACTB, ACTC1, ACTN4, AFAP1, AIF1L, ALYREF, ANLN, APOBEC3H, ARPC2, ARPC3, ARPC4, ARPC5, C4BPA, CALD1, CAPG, CAPZB, CDK1, CNN2, COBL, COTL1, CRIP2, CSE1L, CSRP1, DAPK3, DCTN2, DCTN4, DCTN5, DDX5, DHX9, DOCK7, EEF1A1, EEF1G, EEF2, ENAH, EPPK1, ESPN, FLII, FLNA, FLNB, FN1, FSCN1, FUS, GCN1, GTF2I, HNRNPU, HSPA5, HSPA8, HSPB1, KIF23, KPNB1, LCN1, LIMA1, MACF1, MYH10, MYH14, MYH9, MYL6, MYO1B, MYO1C, MYO1E, MYO5A, MYO6, NEXN, NPM1, PALLD, PHGDH, PLEC, POTEE, PPP1CA, PRKDC, RAI14, RGS11, RHOQ, SPTBN1, SVIL, TMOD1, TMOD3, TPM1, TPM2, TPM3, TPM4, TPX2, TWF1, UBB, VASP, WDR1
